Source: Rummagene, which extracts columns of genes from supplementary tables. Genes are given as human symbols even where the study used another organism, and not in the table's order.

Genes (6): CD82 CRYBG1 DENND2B MMP11 SDCBP ST7
Column: noz209_suppl_supplementary_tables_st2-st8.xlsx-Index-List_of_Supplementary_Tables
Caption: of a previous investigation or having a role in development of a common cancer (**Supplementary Table 1**)  Click here for additional data file

Paper: PMC7442418
